Paper: PMC4155865
Source: Rummagene, which extracts columns of genes from supplementary tables. Genes are given as human symbols even where the study used another organism, and not in the table's order.

Column: bjh0165-0204.nxml--Unnamed_1
Caption: **I**  Summary of selected secretion-related genes discussed in this review and the experimental approaches used to validate the function identified. Pharmacological studies or evidence from permeabilized platelet system models are not included (nd, indicates no data available)VAMP8VAMP2VAMP3STX11STX2STX4STX2/STX4STXBP2UNC13DRAB27BCDC42RHOARAC1MYO5APRKCAPRKCDPRKCQPRKD2RASGRP2
Genes (18): RAC1, VAMP3, RAB27B, STX2, PRKCA, STX4, STXBP2, MYO5A, PRKCQ, PRKD2, CDC42, STX11, UNC13D, RASGRP2, RHOA, PRKCD, VAMP8, VAMP2
